Gene lists read by software from the paper's tables and supplementary files (Rummagene). Names were converted to human gene symbols, whatever the organism studied; row order is not kept.

Genes (18): DHX58, STAT5B, IL12B, TANK, DDX3X, MAP3K1, MAPK14, CXCL9, TLR6, PIK3CG, IKBKB, CD40, RIGI, JAK2, STAT1, JAK3, MAP3K7, TLR7
Column: 12985_2018_Article_922.nxml--miRNA_target_Genes
Caption: and changes in the transcriptome of the thymus will affect the host antiviral response [**2**]  Pairs of interacting DE miRNAs and predicted target mRNAs (TLR and RLR signalling pathways) in PCMV-infected thymusTLR6TLR7PIK3CGJAK2DHX58CXCL9IL12BMAP3K1TANKCD40JAK3DDX58IKBKBMAPK14STAT1STAT5BDDX3XMAP3K7

Paper: PMC5774105
